Gene lists read by software from the paper's tables and supplementary files (Rummagene). Names were converted to human gene symbols, whatever the organism studied; row order is not kept.

Genes (15): NOTCH1, PIM1, POU5F1, VIM, PDZK1IP1, NANOG, NFKB1, SOX2, CCN2, SNAI1, KLF4, TWIST1, NOTCH2, HES1, FOXC2
Column: 41389_2020_280_MOESM1_ESM.docx-1-Supplementary_Table_2_List_of_probes_used_in_this_work
Caption: To establish a possible connection between MAP**1**  Supplementary Material, Tables and Figures

Genes (55): CRK, COL4A4, DMBT1, CCNE1, CKS1B, BCL2L14, AKT3, CASP8, BIRC3, DAPK2, DAPK1, EGLN3, E2F3, ADCY2, CTNNB1, ALK, ADCY7, CITED4, CBL, BAK1, INTS6L, DENND2C, ADCY3, CXCL8, ABL2, CSF1R, CDK2AP2, CALML5, BID, CDK6, CCND3, CCN1, BCR, BMP2, CITED2, BMP4, CALML4, CCDC6, CBFB, EGLN1, ARAF, CDK2AP1, CHEK1, CCNA1, BTG1, CDKN2A, EI24, BIRC2, EGFR, CSF2RA, CSF2RB, EGF, ARHGEF11, COL4A3, CUL1
Column: 41389_2020_280_MOESM1_ESM.docx-2-Supplementary_Table_3_List_of_genes_connected_to_tumorigenesis_or_altered_pathways_in_cancer_positively_or_negatively_correlated_with_MAP17
Caption: To establish a possible connection between MAP**1**  Supplementary Material, Tables and Figures

Genes (55): FH, GNG5, FGR, HES1, ETS2, FRK, FES, EIF4EBP1, ETV5, ELL2, EIF4EBP2, HDAC2, IGF2R, GADD45A, GSTA1, FSCN1, IL15, ETV4, GNB4, ENG, IL15RA, GNG12, IL6R, FZD1, IL7, FBLIM1, IL4R, ETS1, GSTA4, HIF1A, ELF3, EML4, FZD10, IL12A, EMP1, IFNGR1, GSTA2, IFNAR2, FGF2, FRAT2, IFNGR2, ETV6, GIPC1, IL7R, FAS, IL2RA, ETV7, IL6, FZD7, IL12RB2, GSTP1, GNAI1, FGFR2, FZD9, EPAS1
Column: 41389_2020_280_MOESM1_ESM.docx-2-Supplementary_Table_3_List_of_genes_connected_to_tumorigenesis_or_altered_pathways_in_cancer_positively_or_negatively_correlated_with_MAP17_1
Caption: To establish a possible connection between MAP**1**  Supplementary Material, Tables and Figures

Genes (55): ITGAV, MAGEB1, MIA, MME, ITGA2, PIM1, LAMB3, PCBP4, MET, IRF6, JUNB, LAMC2, PIK3CD, KIT, MAPK1, JUN, MGST1, JAK3, LMO1, NFKB2, ITGA6, MAGED1, PIK3R3, NFKBIA, LCN2, NKX3-1, LOXL4, PIK3CB, MSH2, PLD1, LPAR3, MCL1, LPP, NFE2L2, NOTCH1, PIK3R1, OAZ3, IRF1, JAK2, LMO4, MLF2, LRP5, MGST3, NCOA1, LYN, OGFRL1, NOTCH2, LPAR2, MMP1, NUP98, MAGEA4, NFKB1, PIM2, PLCG2, JAK1
Column: 41389_2020_280_MOESM1_ESM.docx-2-Supplementary_Table_3_List_of_genes_connected_to_tumorigenesis_or_altered_pathways_in_cancer_positively_or_negatively_correlated_with_MAP17_2
Caption: To establish a possible connection between MAP**1**  Supplementary Material, Tables and Figures

Genes (53): WNT6, TES, STAT2, PPP4C, SOS1, TGFB2, TACC2, WNT5A, S100A11, RAC2, TGFA, USP6NL, PROX1, TGFBR1, PTGS2, RUNX3, RELA, TRAF6, SKI, ULBP2, STAT5A, RARB, PLXDC2, VEGFA, SHC1, PTCH1, TCF7L1, TRAF1, RBX1, STAT3, WNT10A, VAV1, PML, TCF7L2, TFG, SKP2, TFAP2B, TYRO3, DENND2B, RAET1G, TRAF3, RASSF5, RRAS2, RALB, SMO, RGR, RRAS, PRKCA, YES1, PPARD, WT1, SPI1, S100A3
Column: 41389_2020_280_MOESM1_ESM.docx-2-Supplementary_Table_3_List_of_genes_connected_to_tumorigenesis_or_altered_pathways_in_cancer_positively_or_negatively_correlated_with_MAP17_3
Caption: To establish a possible connection between MAP**1**  Supplementary Material, Tables and Figures

Genes (42): F2R, CUL3, BRAF, EPOR, CCND1, BTG2, FGFR3, CDKN1B, E2F1, BRIP1, FER, BRCA1, ADCY6, ARNT2, AGTR1, ERBB4, FGFR4, CTNNA1, AXIN2, FADD, BECN1, ESR1, CTBP1, ERBB3, FGFR1, APC, ADCY5, AFF4, CAMK2B, FLT3, CDKN1A, ADCY9, AR, BDKRB2, ASCL1, BCL2, AFF1, EDNRA, CALM1, AKT2, ADCY1, FGF18
Column: 41389_2020_280_MOESM1_ESM.docx-2-Supplementary_Table_3_List_of_genes_connected_to_tumorigenesis_or_altered_pathways_in_cancer_positively_or_negatively_correlated_with_MAP17_4
Caption: To establish a possible connection between MAP**1**  Supplementary Material, Tables and Figures

Genes (42): GNA13, GSTO2, KITLG, MLH1, HSP90AA1, MAGEF1, IKBKB, GNAQ, MAGED2, IL6ST, ITGA2B, LAMA5, GNB1, MAGEE1, GNG13, MCF2L, HEYL, GNG10, HSP90AB1, ITGA3, LAMB1, MDM2, GRB2, GNGT1, HDAC1, GSTM3, HRAS, LOXL1, MEIS3, MLH3, LAMA3, ING2, LMO3, GNB5, MAGEH1, MAPK3, JUND, IGF1R, MDM4, GLI3, FRAT1, MAX
Column: 41389_2020_280_MOESM1_ESM.docx-2-Supplementary_Table_3_List_of_genes_connected_to_tumorigenesis_or_altered_pathways_in_cancer_positively_or_negatively_correlated_with_MAP17_5
Caption: To establish a possible connection between MAP**1**  Supplementary Material, Tables and Figures

Genes (41): TFAP2A, PLXDC1, NCOA3, RBL2, POLK, MST1, TACC1, RUNX1T1, SEMA3B, TRAF4, SYNPO2L, VAV2, RNF4, PTEN, PDGFB, VEGFC, SMAD5, PPP2CA, RHOT2, PTGER3, PDGFRB, SKP1, PLCG1, STK4, PTGER2, SMAD3, RET, RHOH, SYNPO2, PBX1, RXRA, USP6, RARA, MSH3, TSC1, SMAD7, JADE2, RPS6KB1, PGR, PTK2, TGFB3
Column: 41389_2020_280_MOESM1_ESM.docx-2-Supplementary_Table_3_List_of_genes_connected_to_tumorigenesis_or_altered_pathways_in_cancer_positively_or_negatively_correlated_with_MAP17_6
Caption: To establish a possible connection between MAP**1**  Supplementary Material, Tables and Figures

Paper: PMC7589521
